Paper: PMC8042271 (part 3 of 8)
Source: Rummagene, which extracts columns of genes from supplementary tables. Genes are given as human symbols even where the study used another organism, and not in the table's order.

Column: Table_1.xlsx-B_Lymphocyte_IPFvSSC-Unnamed_0
Caption: Click here for additional data file
Genes (1125): ABHD5 ABRACL ABT1 ACAP2 ACAT1 ACP1 ADAR ADIPOR1 ADK ADPGK ADRM1 AHSA1 AIMP1 AKAP11 AKAP13 AKAP17A AKR1A1 AKR1B1 ALG13 ALOX5 ALOX5AP AMZ2 ANAPC11 ANAPC5 ANKRD10 ANKRD11 ANKRD13A ANKRD17 ANKRD28 ANP32A ANP32E ANTKMT ANXA1 ANXA11 ANXA2 ANXA5 ANXA7 AP1S2 APH1A APLP2 APOC1 APOE APPL1 ARAP2 AREG ARGLU1 ARHGAP15 ARHGAP45 ARHGAP5 ARHGDIA ARHGEF1 ARID4A ARID5A ARID5B ARIH1 ARL2 ARL2BP ARL6IP1 ARL6IP5 ARL8B ARMCX3 ARMCX6 ARPC4 ARPC5 ARPC5L ARPP19 ARRDC2 ASCC1 ASH1L ATF7IP ATF7IP2 ATG101 ATG3 ATOX1 ATP1B3 ATP5F1A ATP5F1C ATP5IF1 ATP5MC3 ATP5ME ATP6AP2 ATP6V0B ATP6V1E1 ATRAID AUP1 AURKAIP1 AZIN1 B4GALT1 BACH1 BAG1 BANF1 BASP1 BAZ2A BBLN BBX BCL10 BCL11A BCL2 BCL2A1 BCL2L11 BCL7B BCLAF1 BFAR BLOC1S2 BLOC1S4 BNIP2 BNIP3L BPTF BRD10 BRD2 BRD4 BRK1 BRMS1 BSDC1 BSG BTG1 BTG2 BTK BTLA BTN3A2 BUB3 BUD31 C11orf58 C12orf75 C15orf40 C1D C1QB C1QBP C1orf162 C9orf72 CACYBP CALHM6 CALM3 CALR CAMLG CAND1 CAPN2 CAPS CARHSP1 CASP4 CASP8 CAST CBX5 CCDC186 CCDC28A CCDC32 CCDC59 CCDC6 CCDC69 CCNDBP1 CCNG1 CCNL1 CCR6 CCS CCT3 CCT4 CD164 CD19 CD22 CD24 CD27 CD40 CD44 CD46 CD69 CD70 CD72 CD79A CD99 CDC37 CDC42 CDK12 CDK13 CDK5RAP3 CDKN1A CDKN2AIP CDV3 CEBPG CEBPZ CELF1 CEMIP2 CENPC CERS4 CFAP298 CFAP97 CFLAR CHCHD1 CHCHD7 CHD2 CHI3L2 CHLSN CHMP1B CHMP2A CHMP2B CHMP5 CHMP7 CHPT1 CHTOP CHURC1 CIAO2A CIB1 CIRSR CITED2 CKS2 CLEC2B CLINT1 CLTA CLTB CMC2 CMTM7 CNDP2 CNIH1 CNOT4 CNPY2 COA1 COBLL1 COCH COMT COPS2 COQ10B COX19 COX5A COX7A2L COX8A CPNE3 CPSF6 CREBRF CREM CRIP1 CRK CSDE1 CSK CSNK1A1 CSNK1G3 CST3 CSTB CTNNB1 CTSA CTSB CTSH CTSZ CUL3 CWC15 CWC25 CYB561A3 CYBB CYRIA CYSLTR1 DAP3 DARS1 DBI DCAF13 DDIT3 DDX21 DDX24 DDX27 DDX39A DDX39B DDX3X DDX6 DENND3 DGCR6L DHPS DHX36 DNAJA2 DNAJB1 DNAJB14 DNAJB6 DNAJB9 DNAJC10 DNAJC2 DOCK2 DOCK8 DPY30 DRAP1 DSTN DUSP4 DUT DYNC1H1 DYNLL1 DYNLRB1 ECHDC1 ECHS1 EGR1 EIF2S3 EIF3I EIF4A1 EIF4A3 EIF4B EIF4E EIF4EBP2 EIF4H EIF5 ELAVL1 ELMO1 ELOF1 EMB EMC3 EMD ENSA ENTPD1 ENY2 EPS15 ERCC1 ERGIC1 ERGIC2 ERGIC3 ERICH1 ESD ESF1 ETF1 ETFA ETS1 EVI2B EWSR1 EXOC7 FAABTP FABP4 FAM162A FAM177A1 FAM177B FAM43A FBXL15 FBXL3 FBXO7 FCER2 FCGR2B FCMR FCRL1 FDPS FDX1 FGD2 FGFR1OP2 FIBP FKBP11 FKBP1A FKBP2 FLI1 FMNL1 FNBP1 FNIP1 FOSB FOXP1 FXYD5 G3BP1 G3BP2 GCHFR GGA1 GGNBP2 GINM1 GLRX3 GLUL GNA13 GNAS GNB5 GNG2 GNL1 GOLGA4 GOLM2 GOSR1 GPR18 GPR65 GRK3 GRK6 GSPT1 GSTP1 GTF2A2 GTF2B GTF2E2 GTF2F2 GTPBP1 GYPC H2AZ1 H4C3 HAUS1 HBB HCLS1 HDAC1 HECTD1 HERPUD1 HERPUD2 HEXA HEXB HEXIM1 HIF1A HIGD2A HIKESHI HINT2 HIPK2 HLA-B HLA-DOA HLA-DOB HLA-DQA2 HLA-DRB1 HLA-DRB5 HLA-F HMBOX1 HMGB1 HMGB2 HMGN3 HNRNPAB HNRNPC HNRNPD HNRNPH3 HNRNPL HNRNPM HNRNPR HNRNPUL1 HOPX HP1BP3 HSBP1 HSD17B11 HSP90AA1 HSP90AB1 HSPA4 HSPE1 HSPH1 HVCN1 IAH1 ID3 IDI1 IFNAR1 IFRD1 IFT57 IGBP1 IGFBP7 IK IKZF1 IL16 IL4R ILF3 IMP3 IMP4 INTS6 IQGAP1 IQSEC1 IRF1 IRF2 IRF3 IRF8 IRF9 ISCU ISG15 ISG20 ISG20L2 ITGAE ITGB1 ITM2B ITM2C ITSN2 JAK1 JCHAIN JOSD1 JPT1 KAT6A KDELR2 KDM4B KDM5A KHDRBS1 KIAA1143 KLF10 KLF13 KLF3 KLHL5 KLHL6 KPNA2 KPNB1 KRCC1 KRR1 KRTCAP2 KYNU LAGE3 LAMP1 LAMTOR2 LAMTOR3 LAMTOR4 LARP7 LCP1 LDHB LDLRAD4 LEPROTL1 LGALS1 LGALS3 LIMS1 LLPH LMBRD1 LMNA LPIN1 LPP LPXN LSM1 LSM14A LSM7 LSP1 LST1 LTA4H LTB LUC7L3 LY6E LY9 LYN LYPLA1 LYPLAL1 LYRM4 LYSMD2 LYST LYZ MAF1 MALT1 MANF MAP2K1 MAP3K13 MAPRE1 MARCKS MARK3 MAT2A MAT2B MBD4 MBNL1 MCRIP1 MDH2 MEAF6 MECP2 MED6 MESD METAP2 METTL23 METTL5 METTL8 MGAT4A MGMT MICOS13 MICU2 MIDEAS MIDN MIF MIS18BP1 MKNK2 MKRN1 MLLT6 MNDA MOB1A MOB3A MORF4L1 MPC2 MPLKIP MRFAP1 MRPL1 MRPL11 MRPL18 MRPL21 MRPL32 MRPL34 MRPL4 MRPL42 MRPL43 MRPL47 MRPL52 MRPL54 MRPS15 MRPS16 MRPS21 MRPS25 MRPS34 MSN MT-ND4L MT-ND5 MT-ND6 MTF2 MTIF3 MTSS1 MYCBP2 MYDGF MYL12A MYL12B MYO1G MZT2A N4BP2L2 NAA50 NAF1 NARS1 NAXE NBN NCBP2 NCOA3 NCOA7 NCOR2 NDUFA10 NDUFA2 NDUFA3 NDUFA5 NDUFAB1 NDUFAF3 NDUFAF8 NDUFB5 NDUFB7 NDUFC2 NDUFS4 NDUFS5 NDUFS6 NDUFV1 NECAP2 NEK6 NEMF NENF NFATC1 NFKBIA NFKBID NHLRC3 NIBAN3 NICOL1 NIPA2 NIPBL NKAP NKTR NME3 NOB1 NOC2L NOP10 NOPCHAP1 NOSIP NPC2 NR1H2 NR4A1 NR4A3 NSD3 NSMCE1 NT5C NTMT1 NUB1 NUDC NUDT5 NUTF2 OARD1 OAT OAZ2 OLA1 ORAI1 ORAI2 ORMDL2 OSBPL8 OSER1 OSTF1 OXA1L P4HB PABPC4 PAFAH1B1 PAK2 PAPOLA PARK7 PARP14 PARVB PAXX PBXIP1 PCBP1 PCBP2 PCMT1 PCMTD1 PCNX4 PCSK7 PDAP1 PDCD2 PDCD4 PDCD6IP PDE7A PDHB PDIA6 PEBP1 PELI1 PFDN1 PGK1 PHACTR1 PHF1 PHF14 PHF6 PIAS1 PICALM PIGP PIGT PIK3AP1 PIM2 PIM3 PIP4P1 PITHD1 PJA2 PKIG PLCG2 PLEKHG7 PLEKHJ1 PLIN2 PLP2 PLPP5 PNISR PNKD PNN POLE3 POLR1F POLR2C POLR2E POLR2F POLR2L POMP POU2AF1 POU2F2 PPIB PPM1B PPM1G PPM1K PPP1CA PPP1CC PPP1R10 PPP1R15A PPP1R15B PPP1R18 PPP1R7 PPP2R1A PPP6C PQBP1 PRDM2 PRDM4 PRDX2 PRELID3B PRKAR1A PRKCB PRKRA PRNP PRPF31 PRPF38B PRPS1 PSMA3 PSMA5 PSMA7 PSMB1 PSMB10 PSMB2 PSMB4 PSMB7 PSMC4 PSMD11 PSMD3 PSMD4 PSMD7 PSMF1 PSMG2 PTBP1 PTBP3 PTDSS1 PTP4A2 PTPN18 PTPN6 PTPN7 PUM2 PYCARD QRSL1 RAB10 RAB11FIP1 RAB14 RAB21 RAB2A RAB31 RAB5A RAB5IF RAB8A RAB8B RABAC1 RABGGTB RAC2 RAD23A RALGAPA1 RALGPS2 RAMAC RANBP1 RANBP2 RAP1B RASAL3 RASGRP2 RASGRP3 RASSF3 RB1CC1 RBBP7 RBIS RBM22 RBM23 RBM26 RBM3 RBM38 RBM5 RBM6 RBM8A RBMX2 RBPJ RCSD1 RDX RECQL RER1 RERE REST RFC1 RGS1 RGS10 RGS2 RHBDF2 RHOF RHOG RHOH RIPOR2 RNASE6 RNASET2 RNF10 RNF126 RNF139 RNF166 RNF7 RNGTT RNMT RNPS1 RO60 ROMO1 RORA RPA3 RPIA RPL17 RPL22L1 RPL24 RPL36 RPL36A RPL7L1 RPN2 RPS21 RPS26 RRAS2 RRP7A RSBN1L RSF1 RSRP1 RTCB RUBCN S100A10 S100A11 S100A4 S100A6 S1PR4 SAFB SAR1A SAT1 SC5D SCAF11 SCGB1A1 SCGB3A1 SCGB3A2 SCIMP SDE2 SDHA SDHB SDHC SEC11C SEC14L1 SEC61G SEC63 SECISBP2 SELENOK SELENOS SELENOW SELL SERINC1 SERINC3 SERPINB9 SERTAD1 SESN1 SF3B2 SF3B5 SFT2D1 SFTPC SH3BGRL SH3BGRL3 SH3GLB1 SH3YL1 SHFL SHISA5 SHOC2 SIAH2 SIDT1 SIRAL2 SIT1 SKIL SLBP SLC16A3 SLC25A45 SLC2A3 SLC38A2 SLC39A3 SLC3A2 SLIRP SLPI SLTM SMAGP SMAP1 SMARCB1 SMARCC1 SMIM19 SMIM20 SMIM7 SMS SNF8 SNN SNRNP40 SNRPA1 SNRPB2 SNRPD1 SNRPG SNRPN SNU13 SNW1 SNX10 SNX17 SNX29 SNX5 SNX6 SNX9 SOCS1 SOD1 SOD2 SON SP140L SPCS1 SPCS3 SPEN SPIB SPINT2 SPOCK2 SPOP SQSTM1 SRI SRP19 SRP9 SRPRA SRSF1 SRSF3 SRSF4 SRSF6 SRSF9 SSB SSBP1 SSBP4 SSPN ST3GAL1 ST6GAL1 STAG3 STAT6 STAU1 STMN1 STOML2 STRBP STT3B STX12 STX5 STX7 SUMO3 SURF1 SVBP SWAP70 SYAP1 SYNCRIP SYNJ2BP SYPL1 SYS1 TAF12 TAF15 TAF7 TAF9 TAGAP TALDO1 TANK TARS3 TAX1BP1 TBCC TCEAL4 TCF7 TCL1A TCOF1 TDG TERF1 TGIF1 TGIF2 THOC7 THUMPD1 TIFA TIMM10 TIMM13 TIMM9 TINF2 TLE1 TLE3 TLN1 TLR10 TM2D3 TMA16 TMC6 TMED10 TMED2 TMED3 TMEM123 TMEM126B TMEM134 TMEM147 TMEM154 TMEM167A TMEM170A TMEM179B TMEM18 TMEM219 TMEM230 TMEM248 TMEM258 TMEM70 TMF1 TMUB1 TMX1 TNFRSF13C TNFRSF1B TOB2 TOMM40 TOR1AIP2 TOR3A TOX4 TPI1 TRADD TRAF3IP3 TRAF4 TRAF5 TRAPPC2B TRIM56 TRMT10C TSG101 TSPYL1 TTC14 TTC3 TUBA1B TUBA1C TUBB4B TUFM TWF2 TXN2 TXNL4A TYMP TZMP1 U2SURP UBA2 UBE2A UBE2B UBE2E3 UBE2G1 UBE2L6 UBE2S UBL3 UCP2 UGP2 UHMK1 UPF2 UQCRB UQCRC1 UQCRC2 UQCRQ USE1 USF2 USP12 USP22 USP3 USP34 USP36 USP48 USP8 UVRAG VAMP2 VBP1 VCP VCPKMT VIM VMA22 VMP1 VPS13A VPS29 VPS35 VPS37B VPS4B WASHC4 WBP11 WBP2 WDFY4 WDR1 WDR33 WDR74 WDR83OS WIPF2 XRCC5 YBX3 YME1L1 YPEL3 YPEL5 YTHDF2 YWHAG YWHAQ ZBED5 ZBTB1 ZC3H13 ZC3HAV1 ZCCHC7 ZDHHC21 ZEB2 ZFAND1 ZFAND6 ZFP36L2 ZMAT2 ZMYM5 ZNF148 ZNF224 ZNF267 ZNF331 ZNF397 ZNF593 ZNF644 ZNF672 ZNHIT1 ZNHIT3 ZPR1

Column: Table_1.xlsx-Plasma_IPFvSSC-Unnamed_0
Caption: Click here for additional data file
Genes (2112): A1BG A2M AAMP AARS1 ABCE1 ABCF1 ABHD12 ABHD14A ABHD3 ABRACL ABT1 ACAA2 ACADM ACAP1 ACAT1 ACBD3 ACO2 ACP5 ACSS1 ACTB ACTR1A ACTR2 ACTR3 ACYP2 ADAM28 ADGRE5 ADGRG5 ADI1 ADIPOR1 AFF4 AFTPH AHSA1 AIG1 AIM2 AIP AK2 AK3 AK6 AKAP13 AKAP19 AKAP9 AKR1B1 AKR7A2 ALDH2 ALG13 ALG14 ALG2 ALG3 ALG5 ALG8 ALKBH5 ALOX5AP AMD1 AMZ2 ANAPC10 ANAPC11 ANAPC13 ANAPC16 ANAPC5 ANG ANKRD11 ANKRD12 ANKRD36 ANKRD39 ANKRD44 ANP32B ANTKMT ANXA2 ANXA7 AP2M1 AP2S1 AP3D1 AP3S1 APH1A APOBEC3C APOBEC3G APOC1 APOE APOL6 APRT AQP3 ARAF ARCN1 AREG ARF3 ARF5 ARF6 ARFGAP3 ARFIP2 ARGLU1 ARHGAP18 ARHGDIB ARID1A ARID3A ARID4B ARID5A ARIH2 ARL1 ARL2 ARL2BP ARL5A ARL5B ARL6IP1 ARL6IP4 ARL6IP5 ARPC1A ARPC2 ARPC3 ARPC4 ARPC5 ARPC5L ARPP19 ARRDC1 ASAH1 ASH1L ASL ASNS ASPH ASXL1 ATF5 ATF6 ATF6B ATF7IP2 ATG3 ATG5 ATM ATOSA ATP1A1 ATP1B3 ATP2B1 ATP5F1A ATP5F1B ATP5F1C ATP5F1E ATP5IF1 ATP5MC2 ATP5ME ATP5MF ATP5MG ATP5PB ATP5PF ATP6AP1 ATP6V1F ATP6V1G1 ATPAF1 ATRAID ATRX ATXN10 AUP1 AURKAIP1 AZIN1 B3GAT3 B4GALT1 B4GALT3 B4GALT7 BABAM1 BAD BAG1 BAG6 BASP1 BAZ1A BAZ1B BAZ2A BBIP1 BBX BCAP31 BCAS2 BCL2 BCL2L1 BCL2L11 BCL7B BCLAF1 BET1 BET1L BEX4 BEX5 BFAR BHLHE40 BID BIK BIN1 BIN2 BIRC3 BLNK BLOC1S6 BLVRA BLVRB BMI1 BNIP2 BNIP3 BNIP3L BOD1 BRD2 BRI3 BRI3BP BRMS1 BSDC1 BSG BST2 BTF3L4 BTG3 BTK BTN3A2 BUB3 BUD23 BUD31 BZW1 C11orf58 C11orf71 C15orf61 C19orf53 C1GALT1C1 C1QA C1QB C1QBP C1orf122 C22orf39 C6orf62 C6orf89 C9orf78 CACYBP CADM1 CALCOCO1 CALCOCO2 CALD1 CALM1 CALM3 CALR CAMLG CAMTA1 CANX CAP1 CAPN1 CAPN2 CAPZA1 CAPZB CARD16 CARD8 CASP10 CASP3 CASP8 CAT CAV1 CBR1 CBX3 CCDC107 CCDC12 CCDC124 CCDC167 CCDC174 CCDC186 CCDC28A CCDC47 CCDC69 CCDC88A CCDC88C CCL2 CCL3 CCL4 CCL4L2 CCND2 CCND3 CCNDBP1 CCNH CCNL1 CCNQ CCPG1 CCR10 CCS CCT3 CCT4 CCT6A CCT7 CD164 CD27 CD2BP2 CD320 CD37 CD38 CD46 CD48 CD52 CD53 CD55 CD74 CD79A CD79B CD81 CD9 CD99 CDC123 CDC26 CDC37 CDC42SE1 CDC42SE2 CDC50A CDIPT CDK2AP2 CDK4 CDK5RAP3 CDKN1B CDKN2C CDS2 CDV3 CEBPB CEBPG CELF2 CENPC CENPM CENPX CEP128 CEP57 CERCAM CERS2 CETN2 CFAP298 CFAP410 CFAP68 CFL2 CHCHD10 CHCHD2 CHCHD3 CHCHD5 CHCHD7 CHD2 CHD9 CHID1 CHLSN CHMP1B CHMP2A CHMP3 CHMP4A CHMP4B CHMP5 CHP1 CHPF2 CHST11 CHST12 CHST15 CHST2 CHTOP CHURC1 CIAO2A CIAO2B CIB1 CIBAR2 CIMAP1B CINP CIRBP CIRSR CISD2 CKLF CKS2 CLDN14 CLDND1 CLEC2B CLINT1 CLMB CLN5 CLPP CLPTM1 CLPTM1L CLPX CLSTN1 CLTA CLTC CMAS CMC1 CMC2 CMPK1 CMTM6 CMTM7 CNN2 CNOT4 CNP CNPY2 COA1 COA3 COA8 COBLL1 COMMD1 COMMD10 COMMD3 COMMD4 COMMD6 COMMD7 COMT COMTD1 COPA COPB2 COPE COPG1 COPRS COPS2 COPS5 COPS6 COPS8 COPS9 COQ10B COQ4 CORO1C COTL1 COX11 COX14 COX17 COX5A COX5B COX6A1 COX6B1 COX6C COX7A2 COX7A2L COX7B COX7C COX8A COXFA4 CPEB4 CPNE1 CPNE3 CPNE5 CPQ CPSF6 CRACR2B CREBRF CREG1 CRELD2 CREM CRIP1 CRIPT CRLS1 CRTC3 CSDE1 CSNK1A1 CSNK1E CSNK2B CSRNP1 CST3 CSTB CTBP1 CTBS CTDNEP1 CTDSP1 CTHRC1 CTSC CTSD CTSH CTSL CUEDC2 CXCL2 CXCL3 CXCL8 CXCR4 CXXC5 CYB561D2 CYB5A CYB5R3 CYBC1 CYCS CYLD CYREN CYRIB CYSLTR1 CYSTM1 CYTH1 CYTIP DAD1 DALRD3 DAP DAP3 DAPP1 DARS1 DAZAP2 DBI DBNL DCN DCPS DCTN3 DCUN1D5 DCXR DDA1 DDAH2 DDIT3 DDIT4 DDRGK1 DDT DDX17 DDX18 DDX21 DDX24 DDX39A DDX46 DDX5 DECR1 DEF8 DEGS1 DENND1B DENND3 DERL1 DESI1 DEXI DGCR6L DHRS7 DHRSX DHX29 DHX36 DLD DNAAF1 DNAJA2 DNAJB11 DNAJB12 DNAJB9 DNAJC1 DNAJC10 DNAJC15 DNAJC19 DNAJC3 DNAJC7 DNAJC8 DNASE2 DNPEP DPM1 DPM2 DPM3 DPP7 DPP9 DPY30 DRAM1 DRAM2 DSTN DTNBP1 DUS1L DUSP1 DUSP2 DUSP22 DUSP4 DUSP5 DUT DYNLL1 DYNLRB1 DYNLT1 EAPP EBAG9 EBP EBPL ECH1 ECHS1 ECI2 ECSIT EDEM1 EDEM2 EDF1 EEA1 EEF1D EHD4 EHMT1 EI24 EIF1AX EIF1AY EIF2AK1 EIF2AK3 EIF2AK4 EIF2S2 EIF2S3 EIF3A EIF3D EIF3F EIF3G EIF3H EIF3I EIF3J EIF3K EIF4A1 EIF4A2 EIF4A3 EIF4E EIF4E2 EIF4EBP1 EIF4G1 EIF4G2 EIF4H EIF5 EIF5A EIF6 ELAVL1 ELF1 ELL ELL2 ELOB EMB EMC10 EMC2 EMC4 EMC6 EMC7 EMC8 EMD EMP3 ENO1 ENOPH1 ENTPD1 EPC1 EPN1 EPRS1 ERAP2 ERG28 ERGIC1 ERGIC2 ERGIC3 ERH ERLEC1 ERN1 ERO1A ERO1B ERP44 ETF1 ETFA ETHE1 ETNK1 EVI2B EXOSC1 EXOSC4 F11R FAAP20 FABP4 FABP5 FAM107B FAM133B FAM162A FAM204A FAM50A FAM89B FASTK FBH1 FBXL15 FBXO25 FBXO32 FBXO6 FBXO7 FBXO9 FBXW5 FBXW7 FCER1G FCGR2B FCGRT FCHSD2 FCRL5 FCRLA FDPS FDX1 FERMT3 FGL2 FIBP FKBP11 FKBP1A FKBP3 FKBP5 FLOT1 FMNL1 FN1 FNBP1 FNBP4 FNDC3A FNIP1 FOS FOSB FOXO3 FRA10AC1 FRG1 FRYL FTH1 FTL FUBP1 FUCA2 FUNDC2 FUOM FUS FUT8 FXR1 GADD45A GADD45GIP1 GAK GALK1 GALNT2 GAPDH GAS6 GCHFR GCSH GDE1 GDI2 GEMIN7 GET3 GFER GFUS GGA1 GGCX GGH GID8 GIGYF2 GINM1 GLA GLCCI1 GLIPR1 GLO1 GLOD4 GLRX GLS GLT8D1 GLUL GM2A GMDS GMFG GMPPA GMPPB GNAI2 GNAS GNB1 GNB2 GNG11 GNL1 GNL3 GNL3L GNPTG GNS GOLGA3 GOLGB1 GON4L GORASP2 GPAA1 GPANK1 GPBP1 GPBP1L1 GPCPD1 GPNMB GPR108 GPR160 GPR183 GPS1 GPX7 GRB2 GRK6 GRN GSDMD GSPT1 GSTK1 GSTO1 GTF2A2 GTF3A GTF3C6 GTPBP6 GUK1 GUSB GYG1 GYPC GZMB H1-10 H1-2 H2AJ H2AZ1 H4C3 HADHA HAT1 HBP1 HCLS1 HCST HDAC1 HDDC3 HDLBP HEBP2 HERPUD1 HEXA HIGD2A HIKESHI HINT2 HIPK2 HLA-A HLA-B HLA-C HLA-DMA HLA-DPB1 HLA-DQA1 HLA-DQB1 HLA-DRA HLA-DRB1 HLA-DRB5 HLA-E HLA-F HM13 HMCES HMG20B HMGA1 HMGB3 HMGN3 HMOX2 HNRNPA0 HNRNPA3 HNRNPAB HNRNPD HNRNPF HNRNPH1 HNRNPH3 HNRNPM HNRNPR HNRNPU HNRNPUL1 HP1BP3 HPCAL1 HSBP1 HSD17B10 HSD17B11 HSD17B12 HSD17B4 HSH2D HSP90AA1 HSP90AB1 HSPA13 HSPA1A HSPB1 HTRA2 HYOU1 IAH1 ICAM1 ICAM2 ID1 ID2 IDH2 IDH3G IDI1 IDS IER2 IER3IP1 IFI16 IFI27 IFI27L1 IFI27L2 IFI35 IFITM2 IFITM3 IFNAR1 IFNAR2 IFNGR1 IFNGR2 IFT25 IFT27 IGBP1 IGFBP7 IGLL1 IGLL5 IK IKBIP IKZF1 IL10RA IL16 IL2RG IL6R ILF2 ILF3 IMP3 IMP4 IMPDH2 INAFM1 INSR IQCB1 IQGAP1 IQSEC1 IRAK1 IRF1 IRF2 IRF2BP2 IRF3 IRF7 ISCA1 ISCA2 ISCU ISG15 ISG20 ISOC1 ISOC2 ITGA6 ITGAE ITGB1 ITGB1BP1 ITGB7 ITM2A ITM2B ITM2C ITPR2 ITSN2 JAGN1 JCHAIN JMJD1C JMY JSRP1 JTB JUN JUND KARS1 KATNBL1 KCNK6 KCNN3 KDELR2 KDELR3 KDM5A KDSR KGD4 KHDRBS1 KIF5B KLC1 KLF13 KLF2 KLF3 KLF4 KLHDC2 KLHDC3 KLHL6 KLK1 KMT2A KMT2E KPNB1 KRAS KRT10 KRTCAP2 KTN1 LACTB LAGE3 LAMP1 LAMP2 LAMTOR4 LAMTOR5 LAPTM4A LARP1 LAS1L LAX1 LCP1 LDHA LDHB LDLRAP1 LEPROT LEPROTL1 LETM1 LGALS1 LGALS3 LIMD2 LIMS1 LIN7B LITAF LLPH LMAN1 LMAN2 LMBRD1 LMF1 LMF2 LMNA LMO4 LMTK3 LPXN LRP10 LRPAP1 LRRC41 LRRC59 LRRFIP1 LRRK1 LSM1 LSM10 LSM2 LSM3 LSM4 LSM5 LSM6 LSP1 LSR LTA4H LY9 LYRM4 LYZ MACO1 MACROH2A1 MAGEH1 MAGT1 MAN1A1 MAN1A2 MAN1B1 MANEA MAP1LC3B MAP2K1 MAP2K2 MAP3K11 MAP3K13 MAP3K8 MAP7D1 MAPK1IP1L MAPK6 MAPKAP1 MAPKAPK2 MAPRE1 MARCKS MAT2B MAX MBD4 MBNL1 MBNL2 MBTPS1 MCEE MCFD2 MCL1 MCRIP2 MCTS1 MCUR1 MDFIC MDH2 MDK MEA1 MED28 MED29 MED31 MED4 MED8 MEF2C MEI1 MESD METAP2 METTL23 METTL26 METTL5 METTL9 MFNG MFSD1 MGAT1 MGAT2 MGMT MGP MGST3 MIA3 MICOS10 MIEN1 MIS18BP1 MKNK2 MLEC MLF2 MLX MMADHC MOB1A MOGS MORF4L2 MPC2 MPDU1 MPG MPHOSPH8 MPLKIP MPST MPZL1 MRFAP1 MRPL11 MRPL14 MRPL16 MRPL18 MRPL20 MRPL21 MRPL22 MRPL24 MRPL27 MRPL33 MRPL34 MRPL36 MRPL37 MRPL4 MRPL40 MRPL41 MRPL42 MRPL43 MRPL50 MRPL51 MRPL52 MRPL54 MRPL55 MRPL57 MRPL9 MRPS12 MRPS14 MRPS15 MRPS16 MRPS18A MRPS18B MRPS18C MRPS21 MRPS22 MRPS25 MRPS26 MRPS33 MRPS34 MRPS35 MRPS5 MRPS6 MRPS7 MS4A7 MSI2 MSL3 MSN MSR1 MSRA MT-ATP6 MT-CO1 MT-CO3 MT-ND1 MT-ND2 MT-ND3 MT-ND4 MT-ND4L MT-ND5 MT-ND6 MT1X MT2A MTCH1 MTCH2 MTDH MTHFD2 MTLN MTPN MTRFR MTX1 MVP MYADM MYCBP2 MYDGF MYL12A MYL12B MYL6B MYL9 MZB1 MZT1 MZT2A MZT2B N4BP2L1 N4BP2L2 NAA10 NAA50 NABP1 NAGK NAMPT NANS NAP1L4 NAPRT NARF NASP NAXE NBDY NBN NCBP2 NCBP2AS2 NCF1 NCF4 NCLN NCOA3 NCOA4 NCOR1 NCSTN NDUFA1 NDUFA10 NDUFA11 NDUFA12 NDUFA13 NDUFA2 NDUFA3 NDUFA5 NDUFA6 NDUFA7 NDUFA9 NDUFAF4 NDUFAF6 NDUFAF8 NDUFB10 NDUFB11 NDUFB2 NDUFB4 NDUFB6 NDUFB8 NDUFB9 NDUFC1 NDUFC2 NDUFS2 NDUFS3 NDUFS4 NDUFS5 NDUFS6 NDUFS7 NDUFV1 NDUFV2 NDUFV3 NECAP1 NECAP2 NEDD8 NEDD9 NELFE NENF NEU1 NFE2L2 NFKB2 NFU1 NHP2 NICOL1 NINJ1 NIPA2 NME3 NME4 NMRK1 NOA1 NOL7 NONO NOP10 NOP53 NOP56 NOP58 NOPCHAP1 NOSIP NQO2 NR1H2 NR3C1 NR4A1 NRBF2 NRBP1 NRDC NSA2 NSD3 NSFL1C NSMCE1 NSRP1 NT5C3B NT5DC1 NUBP2 NUCB2 NUCKS1 NUCLEOLIN NUDT4 NUDT5 NUS1 NUTF2 NXPE3 NXT1 OAZ1 OAZ2 ODF2L OGFOD3 OGFR OGT OLA1 OPTN ORAI3 ORMDL1 ORMDL3 OS9 OSER1 OST4 OSTF1 OTUD1 OTUD5 OXR1 P2RX1 P4HB P4HTM PA2G4 PAIP1 PAIP2 PAK2 PARL PARM1 PAXX PCBP1 PCBP2 PCF11 PCGF5 PCMTD1 PCNP PCYOX1 PDCD2 PDCD4 PDCD6 PDCD6IP PDHA1 PDIA3 PDIA4 PDIA5 PDK1 PDLIM1 PDXDC1 PDXK PEBP1 PERP PFDN2 PFDN6 PFKL PFN1 PGK1 PGLS PGM3 PGP PGPEP1 PGRMC2 PHAX PHB2 PHF1 PHF20 PHGDH PHIP PHKB PHPT1 PHYKPL PICALM PIGC PIGH PIGK PIH1D1 PIK3CG PIM2 PIN1 PINK1 PITHD1 PITPNB PKM PLAAT3 PLAAT4 PLD3 PLEKHA2 PLEKHA3 PLEKHJ1 PLIN2 PLK3 PLPP5 PMM1 PMPCB PMVK PNISR PNKD PNOC PNPLA2 PNPLA8 POLD2 POLDIP2 POLE4 POLR1D POLR2E POLR2F POLR2H POLR2I POLR2K POLR3GL POMP POP4 POP5 POP7 POU2AF1 POU2F2 PPA1 PPCS PPHLN1 PPIG PPM1G PPM1K PPP1CC PPP1R10 PPP1R11 PPP1R12A PPP1R2 PPP1R7 PPP2CA PPP2R1A PPP2R5C PPP3CB PPP3CC PPP4C PPP4R2 PPP4R3B PPP6C PRADC1 PRCC PRDM1 PRDM2 PRDX2 PRDX4 PRDX5 PRELID3B PRKAR1A PRKCSH PRKRA PRMT1 PRMT2 PRNP PRPF18 PRPF31 PRPF38B PRPF4 PRPF40A PRPS1 PRRC1 PRXL2C PSAP PSENEN PSIP1 PSMA2 PSMA3 PSMA4 PSMB10 PSMB2 PSMB3 PSMB4 PSMB5 PSMB6 PSMB8 PSMB9 PSMC1 PSMC2 PSMC3 PSMC4 PSMC6 PSMD11 PSMD12 PSMD13 PSMD14 PSMD2 PSMD3 PSMD4 PSMD7 PSMD8 PSMD9 PSME1 PSME2 PSMF1 PSMG2 PTBP1 PTGES2 PTGES3 PTK2B PTMA PTMS PTOV1 PTP4A2 PTP4A3 PTPMT1 PTPN7 PTPRA PTRHD1 PTTG1IP PUF60 PYCARD PYCR1 PYURF QPRT QTRT1 R3HDM4 RAB11A RAB11B RAB13 RAB14 RAB18 RAB2A RAB30 RAB3D RAB5A RAB5C RAB5IF RAB6A RAB7A RAB8A RAB9A RABAC1 RABIF RABL6 RAC2 RACK1 RAD23A RAD23B RAD9A RALA RALBP1 RALGPS2 RALY RANBP1 RANBP2 RANGRF RAP1B RAPGEF1 RARS2 RASSF1 RB1CC1 RBBP4 RBBP6 RBBP7 RBCK1 RBIS RBM23 RBM25 RBM33 RBM48 RBM5 RBPJ RCN1 RCSD1 RDX REEP3 REEP5 RELB REPIN1 RESF1 REX1BD REXO2 RFC1 RFXANK RGCC RGS1 RGS10 RGS13 RGS19 RGS2 RHBDD1 RHEB RHOH RING1 RNASE6 RNASET2 RNF10 RNF113A RNF115 RNF126 RNF139 RNF145 RNF146 RNF167 RNF181 RNF187 RNF19A RNF213 RNH1 RNMT RNPEPL1 RNPS1 ROMO1 RORA RPA3 RPAIN RPF1 RPF2 RPL10A RPL17 RPL18A RPL21 RPL22L1 RPL23A RPL26L1 RPL27 RPL27A RPL29 RPL31 RPL32 RPL35 RPL36A RPL36AL RPL39L RPL4 RPL41 RPL6 RPL8 RPLP0 RPN1 RPRD1A RPS10 RPS13 RPS19 RPS19BP1 RPS2 RPS21 RPS4Y1 RPS6KB2 RPS7 RPS8 RPSA RRAGA RRBP1 RRP7A RSBN1L RSF1 RSL24D1 RSRC2 RSU1 RTCA RTF1 RTN4 RTRAF RUBCN RWDD1 RYBP S100A10 S100A11 S100A4 S100A6 S100A9 S1PR4 SAFB2 SAMM50 SAP18 SAR1A SAT1 SAT2 SBDS SCAMP2 SCARB2 SCFD1 SCGB1A1 SCGB3A1 SCNN1B SCOC SCP2 SCRN2 SDC1 SDCBP SDF2 SDF2L1 SDF4 SDHA SDHB SDHD SDR39U1 SEC11A SEC11C SEC13 SEC14L1 SEC23B SEC24D SEC31A SEC61A1 SEC61B SEC61G SEC62 SECISBP2 SEL1L SEL1L3 SELENOF SELENOH SELENOK SELENOM SELENOS SELENOT SELENOW SELPLG SEMA4D SERBP1 SERF2 SERINC1 SERINC3 SERP1 SERPINA1 SERPINB1 SERTAD1 SET SF1 SFPQ SFTPA1 SFTPA2 SFTPB SFTPC SFXN4 SGTA SH3BGRL SH3GLB1 SH3KBP1 SHARPIN SHKBP1 SHMT2 SIAH2 SIRAL2 SIRT2 SIRT7 SIVA1 SKIC8 SKIL SLAMF1 SLAMF7 SLBP SLC10A3 SLC17A9 SLC1A4 SLC25A11 SLC25A4 SLC25A46 SLC25A5 SLC25A6 SLC2A11 SLC2A3 SLC30A7 SLC35B1 SLC35H1 SLC38A1 SLC38A10 SLC38A5 SLC39A11 SLC39A4 SLC39A8 SLC44A1 SLC52A2 SLC5A3 SLC75A1 SLC7A5 SLC7A7 SLIRP SLPI SLTM SLU7 SLX9 SMAD2 SMAD5 SMAP1 SMAP2 SMARCA5 SMC3 SMC4 SMCHD1 SMCO4 SMDT1 SMIM10L1 SMIM12 SMIM14 SMIM19 SMIM20 SMIM26 SMIM29 SMIM7 SMPD1 SMPDL3B SNAP29 SNF8 SNRNP25 SNRNP27 SNRPA1 SNRPB2 SNRPC SNRPD1 SNRPF SNRPG SNU13 SNX13 SNX17 SOCS1 SOCS3 SOD1 SOD2 SON SP110 SPAG4 SPARC SPATC1L SPCS2 SPCS3 SPG21 SPI1 SPINT2 SPON2 SPOP SPP1 SPPL2A SPTBN1 SPTSSA SQLE SQSTM1 SRA1 SRD5A3 SREK1 SREK1IP1 SRI SRM SRP14 SRP19 SRP54 SRP68 SRP9 SRPRA SRPRB SRSF1 SRSF10 SRSF3 SRSF4 SRSF5 SRSF7 SRSF8 SRSF9 SS18L2 SSB SSBP1 SSNA1 SSPN SSR1 SSR2 SSU72 STARD3 STARD5 STAT3 STK17B STMN1 STOM STOML2 STRAP STT3A STT3B STX11 STX5 STXBP2 SUB1 SUCLG2 SUGT1 SUMF2 SUMO1 SUMO3 SUPT4H1 SUPT5H SURF1 SURF4 SYAP1 SYK SYNCRIP SYNE2 SYNGR1 SYNGR2 SYTL1 SYTL3 TACC1 TAF10 TAF12 TAF7 TAF9 TAGLN TAGLN2 TALDO1 TANK TAOK3 TAPBPL TARS3 TBC1D10C TBC1D15 TBCB TBXAS1 TCEA1 TCEAL4 TCEAL8 TCF4 TCIM TCIRG1 TCN2 TCTN3 TDG TECR TERF2IP TEX264 TFDP1 TFG TFRC TGOLN2 THAP2 THAP7 THBS1 THEMIS2 THRAP3 TIAL1 TIFA TIMCC TIMM10 TIMM17A TIMM8B TIMM9 TIMP1 TINF2 TIPARP TLE1 TLE3 TLE5 TLK1 TM2D3 TM7SF2 TM9SF2 TM9SF3 TMA7 TMBIM4 TMBIM6 TMCO1 TMED4 TMED9 TMEM101 TMEM11 TMEM123 TMEM129 TMEM134 TMEM141 TMEM14B TMEM156 TMEM160 TMEM165 TMEM167A TMEM170A TMEM179B TMEM183A TMEM184B TMEM205 TMEM208 TMEM230 TMEM243 TMEM248 TMEM256 TMEM258 TMEM259 TMEM263 TMEM39A TMEM45A TMEM50A TMEM50B TMEM70 TMEM9B TMF1 TMSB4X TMUB1 TNFAIP3 TNFRSF13B TNFRSF13C TNFRSF17 TNFRSF18 TNFRSF4 TNIP1 TNRC6B TOLLIP TOMM22 TOMM7 TOP1 TOP2B TOP6BL TOR3A TOX4 TP53INP1 TPD52 TPM3 TPM4 TPR TPRKB TRA2A TRA2B TRABD TRADD TRAF3 TRAM2 TRAPPC1 TRAPPC2L TRAPPC3 TRAPPC4 TRAPPC6A TRIP11 TRPT1 TSC22D4 TSEN15 TSEN34 TSG101 TSLIG1 TSPAN13 TSPAN3 TSPAN31 TSR3 TSSC4 TTC17 TTC19 TUBA1B TUBA4A TUBB TUBB4B TUSC2 TUT4 TXN2 TXNDC11 TXNDC15 TXNL1 TXNL4A TXNRD1 TYROBP TZMP1 U2SURP UAP1 UBA1 UBA2 UBA5 UBA52 UBALD2 UBB UBE2A UBE2E1 UBE2E3 UBE2F UBE2G1 UBE2H UBE2J1 UBE2J2 UBE2K UBE2L6 UBE2N UBE3A UBL5 UBL7 UBXN1 UBXN4 UBXN6 UCHL3 UCP2 UFD1 UFM1 UNC50 UNC93B1 UPF2 UPF3A UQCC2 UQCC3 UQCR10 UQCR11 UQCRC2 UQCRFS1 UQCRH UQCRQ URM1 UROS USE1 USF2 USP16 USP34 USP48 USP6NL USP8 VAMP2 VAMP5 VAPA VASP VBP1 VCPKMT VDAC1 VDAC2 VDAC3 VIM VKORC1L1 VMA21 VMP1 VOPP1 VPS28 VPS29 VPS36 VPS4B VSIR VTI1B WAC WARS1 WASF2 WASHC3 WBP11 WBP2 WDR1 WDR26 WDR74 WIPI1 WIPI2 WSB1 XBP1 XIAP XKR8 XRCC5 XRRA1 YAF2 YBX3 YDJC YIF1A YIPF1 YIPF2 YIPF3 YIPF5 YIPF6 YKT6 YME1L1 YTHDC1 YTHDF2 YWHAB YWHAE YWHAG YWHAH YY1 ZBP1 ZBTB17 ZBTB20 ZBTB38 ZC3H15 ZC3HAV1 ZCCHC17 ZCRB1 ZDHHC12 ZDHHC4 ZFAND1 ZFAND2A ZFAND6 ZFP36L1 ZFP36L2 ZNF207 ZNF24 ZNF292 ZNF32 ZNF394 ZNF428 ZNF511 ZNF580 ZNF581 ZNF593 ZNF644 ZNF706 ZNF791 ZNF90 ZNHIT1 ZNHIT3 ZNRD2
